Paper: PMC8748689 (part 1 of 9)
Gene lists read by software from the paper's tables and supplementary files (Rummagene). Names were converted to human gene symbols, whatever the organism studied; row order is not kept.

Column: 41467_2021_27651_MOESM7_ESM.xlsx-Supplementary_Data_4-Supplemental_Data_4_The_top_immune-positive_genes_shared_by_all_TCGA_cancer_types
Caption: that only 59 of these genes were shared among all cancer types (Supplementary Data **4**)  Supplementary Data 4
Genes (59): CD8A, CD3E, TRIM21, CSF2RB, CD4, PDCD1LG2, TAP1, TBX21, LGALS9, CD2, CD5, IL12RB1, CD247, TAP2, CCR2, HLA-C, PLCB2, ITK, CTLA4, FGD2, CD28, TNFRSF1B, NFKB2, NCKAP1L, CD3G, HLA-E, GRAP2, ADAP2, SPI1, LCP2, CD33, SLAMF1, PSMB9, HLA-DPA1, FGR, GBP1, CD68, LILRB2, IL10, CD8B, HLA-B, HMOX1, PECAM1, HLA-F, IRF1, SAMD9L, FYB1, IFNG, CTSS, B2M, PTPRC, HFE, TNF, PTPN6, IL2RB, BIN2, CD86, DOK2, TYROBP

Column: 41467_2021_27651_MOESM9_ESM.xlsx-Supplementary_Data_6-Supplemental_Data_6_The_top_100_immune-positve_genes_used_for_predicting_SKCM_patient_response_to_anti-PD-1_therapies
Caption: melanoma samples, to select the 100 top immune-positive MHC I-associated signature genes (Supplementary Data **6**)  Supplementary Data 6
Genes (100): IRF8, HLA-DPB1, HLA-C, UBC, KIR2DL1, HFE, HLA-DRB5, FYB1, ERAP1, CXCR4, MS4A1, CD4, STAT1, CD8B, PTPRC, CD1B, HLA-DQA2, CD3D, HLA-DMA, PTPN6, CD8A, GATA3, HLA-DQB1, HLA-DMB, SOD2, IKBKE, TAP1, SLAMF1, HLA-DRA, CSK, LGMN, ATP1A3, KIR3DL1, LILRB2, GRB2, TAP2, CD3E, CD80, RNF213, HLA-B, KLRC4, TBX21, LILRA1, GRAP2, ITK, HLA-DQA1, UBD, NFKB1, HMOX1, IRF1, KLRK1, PDCD1LG2, BATF2, CSF1, B2M, HLA-A, LCK, STAT4, PDCD1, CD274, STAT2, FOXP3, JAK3, HLA-F, LCP2, CARD11, IRF9, CEBPA, SYK, CD1D, TYROBP, FBXO6, CTSS, VAV1, HLA-G, CD3G, CD74, HLA-DOA, KIR2DS4, CD247, LILRB1, LYN, SOCS1, GLUL, VCAM1, PRKCQ, HLA-DPA1, LAT, KIR2DL3, HLA-DRB1, HLA-E, TAPBP, ZAP70, KLRD1, CIITA, ARPC2, CD160, HLA-DQB2, HLA-DOB, SLC38A1

Column: 41467_2021_27651_MOESM8_ESM.xlsx-Supplementary_Data_5-Unnamed_1
Caption: to predict therapeutic targets for uses in combination with anti-PD-1 therapies, we manually collected 1**5**  Supplementary Data 5
Genes (152): MTOR, CYP3A4, KDR, HSP90AB1, PDGFD, IGF1R, KRAS, PSMA3, MET, VEGFC, PSMB3, JAK1, PSMD5, PSMA5, PSMA7, PSME1, BTK, PSMA6, PSMD4, MAP2K7, PSMB8, MAP2K1, PSMD7, PSMC2, MAP2K6, PSMD1, C1QA, NR1I2, FLT4, JAK2, SIK1, MAP2K5, HTRA1, PSMD3, TNF, PIK3CA, PDGFRB, C1QB, MAP2K4, CDK6, PDGFB, MAPK1, PSMA4, C1S, DPYD, EGFR, PSMA1, ABCB1, FCGR3A, LIMK1, EGF, PSMC3, PSMC4, PTEN, FKBP1A, RET, IL7R, PSMB2, PSMB9, PSMA2, CDK4, FGFR3, PBK, FCGR3B, CXCR2, PDGFRA, PSMB1, ERBB2, PSMB7, CFLAR, PSMD2, PSMD12, PSMD13, FGFR2, C1QC, STAT3, BRAF, MAP2K3, RPTOR, VEGFB, VEGFA, PDGFC, SHMT1, NFKB1, FCGR1A, PSME2, ROS1, GGH, CYP2D6, FGF1, SCGB3A1, FLT3, TNFSF11, CD40, RAF1, FCGR2A, KIT, PSMC6, ITK, NRAS, PSME4, PSMB10, MTHFR, ANXA11, PSMB4, NF2, C1R, PSMC3IP, ARAF, ERBB3, TEK, HMOX1, AKT1, PSMD10, ALK, PSMF1, PDGFA, CRBN, ERBB4, CDH5, AREG, FCGR2B, PLCG2, SLC19A1, PSMD9, IDO1, PSMB5, PSMD8, ABCG2, PSMD6, CSF1, FCGR2C, MAP2K2, PSMC1, CSF1R, PSMD11, FLT1, COL18A1, PSMB6, HSP90AA1, NEK11, PSMC5, CSF3R, DDR2, CYP3A5, SH2B3, PSMD14, PTGS2, PSME3, RAC1, PSMA8, PIGF

Column: 41467_2021_27651_MOESM5_ESM.xlsx-Supplementary_Data_2-Supplemental_Data_2_Selected_top_immune-positive_and_-negative_genes_in_the_34_TCGA_cancer_types
Caption: correlation of their expression level with the ESTIMATE immune infiltration score (absolute correlation ≥ 0.**2**)  Supplementary Data 2
Genes (900): HLA-DRB5, ATG4C, DCTN4, CCNB2, TNFRSF10D, CD59, LILRB2, SMURF1, PDIA4, UBA2, CHRNA9, RPL36, KITLG, SUPT16H, CD79B, RAD23B, ATE1, VARS1, SKAP1, PIK3C3, STX6, TRIP11, CAND1, HNRNPC, DOK1, SEC13, IKZF1, CNIH3, PSMB6, SLC38A1, WAS, TNPO2, HSPB1, ARHGEF4, HSPA4L, CD44, FOXK2, PTGS2, CXCR4, INPP5D, TRIM21, BCL2, JUN, PHLDA3, NFKB1, SEC61B, CALD1, IFNB1, FAM241B, DDOST, TMEM171, THY1, EGR1, ACTB, FATE1, RABGAP1, GNAI2, PDIA3, ETFA, ATP6V1B2, COL14A1, CTSZ, COG3, YES1, DYNC2LI1, EP300, PDPK1, IRF4, CD79A, EIF3F, ANXA1, PSMD6, CS, PSMD14, NEK9, EIF4E, FBXO6, BAIAP2, KDELR1, CLASP1, NLRP1, STAT3, MCFD2, FLOT2, BRF2, MS4A1, EPRS1, PXN, MYO1C, ITPRIPL1, LAT, TYROBP, FCGR1A, CLIC4, EXOC5, NDUFA9, PTPN22, CALM3, WDR1, NOTCH1, PAG1, CD247, PTPRCAP, RALA, PPARA, GABARAP, IL12A, HNRNPH1, INSIG2, HLA-F, FLNA, SPTA1, HIVEP2, FCGR2A, CLTCL1, IKBKB, LYN, EIF3M, PARP2, P2RY12, PCK1, IFNA1, CTSD, CYFIP1, GOLGB1, SELENON, RNF170, SUPT5H, MSH6, PHF11, STAT5B, SORT1, CBL, HPRT1, SYS1, IFNAR2, KRAS, HLA-C, NSDHL, CYP1A1, HLA-DQB2, UBA1, SREBF2, CD274, DCTN2, JUNB, NUP85, LAIR1, SEH1L, POLR2B, PRKCZ, NUBP2, ECT2, IL12RB1, SKP1, RPS23, IFNG, STRAP, PAK1, FKBP8, PSMD4, CYB5B, CSTF1, MNDA, PAICS, AP1S1, ATP2B2, GLRA2, RPL11, HLA-DQA2, UTP20, TOMM40, LDHA, UNK, WDR11, YWHAB, SH3KBP1, CD5, ANXA11, TXN, GTF2I, CD81, B2M, CHST8, TRAT1, ATP1B4, DDX6, NRG1, RPL27A, HLA-DPA1, H4C14, EFNB1, NCSTN, VEGFA, TPT1, VIPR1, FN1, TNFRSF1A, EEF2, COPS6, IPO4, PARP14, HECW2, BATF2, DYNC1H1, KARS1, ARPC1A, PRKAB2, PSMD11, LMNA, SLC2A4, SOX4, RPL12, CPSF6, MAD2L1, TUBA1B, PRPF40B, CDCA8, NANOG, AHCTF1, CAPZA1, RPL38, HLA-DQA1, EPHA7, BTK, TELO2, NRBF2, LILRB1, BUB1, SAR1B, ITK, LILRA1, CREB1, TAPBP, EIF3I, KCNA3, CCND1, RPSA, CFTR, CD28, TRAPPC1, CD93, ARL13B, LGR4, FGD2, LGALS9, CPAP, DISC1, CD1C, HTR3C, PSMB8, CD1B, CDH2, RPL23A, RAB7A, CAV1, CD3G, TARS1, TMEM51, FASN, KLRC4, SLC25A1, LCP2, LGALS1, LGALS3, RPL24, PPP2R1A, HLA-E, GBP1, HDAC5, LRRC59, NAP1L1, RBBP8, LGALS3BP, SAMD9L, SOD2, CD8A, KIR2DL3, STAU1, NDUFS1, PIP5K1B, RPS26, PLEK, LPAR6, FUS, KDR, SRP14, MMS19, PINX1, EPS8L1, HLA-A, AMFR, PTP4A3, IRF7, PFKP, EFNB2, CD74, RPL30, CUL2, CD80, AASDHPPT, KIF18A, BAG2, TRAPPC6A, HLA-DMB, SATB1, CHERP, SOD1, GATA2, SEC24A, NTRK1, RAB14, RIOK2, A2M, TRAPPC10, SEC16A, PRKAA2, TAF9, CRKL, SLAMF1, TKT, HLA-DOA, RORC, PRMT1, LNX1, VSIG2, TNFRSF14, RANBP9, TAGLN2, SIRT7, SPINT2, TREM2, ZNG1A, ILF3, IL4R, FYCO1, CARD11, KLC1, MAZ, PPARG, VAMP4, HCK, TOMM22, PTPRK, WDHD1, NR3C1, ST3GAL4, CSNK2A2, KIF14, TBX21, TCF3, TLR9, FOS, CTNNB1, POMGNT1, SIT1, PAK2, IRF5, CSF3R, ITGA6, USP14, A4GNT, PTPRJ, KLHL8, IKBKE, ATP1A3, PTK2B, AP2A1, CXCL10, PPIF, ADAP2, GNB1, RPL26, RAD23A, ACAT2, ITGA4, SPTBN2, PVRIG, ERGIC3, CFL1, CNNM1, RPL37, CYFIP2, CENPE, SFN, TNPO3, HLA-DMA, SMAD2, TLE1, CD63, IFIT3, HLA-DRB1, KLRC1, PSMA6, SH3GLB1, FYB1, ERP29, BAG3, INTS7, GRAP2, GOLGA1, FAF2, SNRPB2, CREB3, EIF2S1, DARS1, IL10, MTHFD1, STING1, DHX35, TXNDC15, TRIM28, HIF1A, RPL32, RHOA, CDC25A, KPNB1, HLA-DOB, TAP1, GCNT2, BCL10, H4C16, RAB10, ATP5PO, HERC2, H4C2, NUP214, PSMB7, PSMB5, MINPP1, HLA-B, AKT2, ARPC3, BLNK, ITM2B, RAB5C, SPN, CD33, CCL19, PIK3R3, CSF2RB, CTSC, HMGCS1, PLCB2, PDGFRB, CFLAR, PRPF4, UTP15, CNTNAP3, NLE1, H4C11, ETS1, RAB8A, RPL19, ETS2, SHC1, SUCLG2, PRKCA, BUB1B, ARPC1B, CD4, SCN2B, ATP5MG, MATR3, ACADM, KLRC2, BANF1, RAD21, DLD, RBPJ, LIMA1, NCK2, EPS8, ATF2, AP1B1, EIF3C, NFATC1, SIGLEC5, ANXA2, STIM1, IFITM3, MSN, NUP62, RCC2, IFNA13, CD3E, SIAE, S100A11, HSPE1, ZAP70, RAN, CDK1, ARHGEF1, TUBA1C, ACVR1, PYGL, PDCD1LG2, ESD, PIAS4, NDEL1, CSF1, IPO13, AREG, BRCA2, GTF2F1, POLR2D, ARRB1, TNF, PTPRC, VAV2, TERF1, MPG, RIF1, NETO2, RAB36, PSMD8, CCNA2, OBSL1, AXL, GFPT2, ARPC5, FOXO3, VDAC1, ARFGEF2, H3C6, APEX1, RUVBL2, JAK3, LILRA3, TRAPPC3, FSCN1, CCNA1, DHCR24, SCAP, CDK9, APC, PDCD6, PRPF19, CUL3, OAF, EPHB4, STK11, EIF3A, PGRMC1, TGFA, TRAF2, TP73, KIR2DL1, KPNA4, WDR45, CSK, NME2, STAT5A, RAB6A, NFS1, GATA3, FOXP3, CCR7, PDHA1, CENPA, RPS6, LRPPRC, DAPP1, RPL8, RAC1, LCP1, SEC23A, FEN1, CALM2, VDR, TAP2, CD1A, UXS1, CIITA, TNFRSF1B, PIM1, USP7, LGMN, KCTD12, CAPN1, SCARB1, GART, VPS52, IL2, GLT8D2, RNF213, CD38, PSMD13, ARPC4, ARHGAP25, SEC24C, SPI1, IRF8, HSPA4, NFKB2, MET, ACTR2, PEBP1, SMARCA4, IFNA5, ISLR, DDB1, ATP1B3, FCGRT, GLRX5, AHSA1, EIF2B2, LRFN3, GOLGA5, CTTN, FLOT1, CACYBP, BUB3, SFXN1, ALDH3A2, DDA1, IRF2BP1, PSMB3, ATR, RFC3, LAGE3, UPF1, FHL1, IMMT, HLA-DRA, STAT4, UACA, RPS21, SGK1, FKBP3, SMARCE1, NCK1, FCGR2C, EPS15, CD86, SCFD1, PRKACB, IFI16, NSMAF, SPTBN5, RUVBL1, APBB1IP, JAK1, CD3D, PLS3, AMBRA1, FARSA, USP22, EDEM1, U2AF2, XRN1, HSPD1, PLAUR, FGR, PFN1, TLR2, PHB1, AP2A2, IFNAR1, HERPUD1, TCTN3, POU5F1, TLX3, ARFRP1, CAPZA2, RRM1, BTRC, SNCA, CD2, POLR2A, PPP5C, SYVN1, HOMER2, PDS5B, SQSTM1, TMCO6, KLRD1, STAT1, DNAJB1, CTSS, PEDS1-UBE2V1, NCBP1, HFE, MR1, MYO10, GRB2, NCKAP1L, EPAS1, PFDN5, RIGI, FCGR3A, INSR, IRS4, ARL1, SEC16B, FLT3, CDC25C, YWHAH, HLA-G, REL, ATP5F1C, CAMKK2, IL5RA, GABRE, RPL23, PSMB9, HLA-DPB1, CD160, DYNC2H1, DNAJC16, POU2F1, CCR2, PICALM, KIR2DS4, DOLK, TRIP13, MME, KBTBD7, JAK2, KLHDC10, IRF1, PDCD1, AP1M1, NCAM1, UBD, DHX15, PPP6C, SERPINA1, PECAM1, SP100, SNRNP200, GSPT1, GORASP1, IL9R, FYN, SMC2, BTNL8, ELMO1, DAD1, RPL35A, PPP1CC, WDR18, HTR6, HNRNPK, PRMT5, CCR1, PIP4K2A, AP1S2, CCT8, DTNBP1, BIN2, ANKRD17, CD68, EXO1, GLUL, PIP4K2C, MAD1L1, PRL, RAB11A, GRK2, POMT2, CD244, CD8B, MCM4, SVIL, FABP5, KIF5B, RPTOR, COPZ1, RUNX1, WIPF1, VAPA, IL2RA, PML, LIFR, DYNC1I2, ILK, GRPEL1, RPS20, SEC24B, ADRB2, TYK2, COG1, RAB30, IL2RB, ELAVL1, TTLL12, UBQLN1, GATA1, ARRB2, FOXL1, KLRK1, FASLG, SYK, PTPN6, HDAC4, YY1, NT5E, SAR1A, COPS4, VWF, GSTK1, HELLS, RPLP1, NEDD8, SRF, IL3RA, VAV1, JUP, RAB1B, RPS13, WASL, PSMC6, NR2F2, PIAS2, BATF, MRPS17, COPE, AGTRAP, ESR1, RPGRIP1, HIP1R, RPL14, THADA, GHR, CALR, VAC14, MAPK8, BARD1, EPOR, USHBP1, ERBB3, VAV3, TPM1, UFSP2, CCR5, LYL1, NFKBIA, CDK7, RANGAP1, TMED10, PON2, KIR3DL1, PSPC1, STAT2, TRAPPC6B, TFAP2C, TEK, RPN1, RUNX3, CD1D, CEACAM21, ARF1, MBP, CEBPA, IFITM1, KCNMA1, TRAF1, MED20, TIMM13, HSPA9, GRIN2B, CTLA4, IL2RG, PIK3CG, PSMD12, IDO1, PRKAB1, ERBB2, HSD17B12, SEC23IP, HMOX1, PPA1, POU2F2, GFI1, CCNB1, SOCS3, DNM2, COPZ2, DOK2, UBE2D1, NOS2, PRKACA, PLCB3, PIN1, SEC63, WDFY3, DYNLL2, RPLP2, ISG15, PDK1, PRDM1, RTN3, RARA, ACTG1, ANK3, LCK, HLA-DQB1, FBXW11, SLC1A5

Column: 41467_2021_27651_MOESM5_ESM.xlsx-Supplementary_Data_2-Unnamed_2
Caption: correlation of their expression level with the ESTIMATE immune infiltration score (absolute correlation ≥ 0.**2**)  Supplementary Data 2
Genes (713): TAPBP, XPO7, CD5, GOLGB1, IKBKG, VHL, PIK3R2, NEDD4L, ISG15, IFIT2, CLU, HERPUD1, ARRB2, MRPL44, BIN2, ANK2, GATA3, HSP90B1, POM121, NARS1, RASSF5, IKZF1, ERAP1, ETF1, GATA2, ZAP70, ARRB1, IL7R, APEX1, SOCS1, ST3GAL4, INTS2, RNF2, NCAM1, ZACN, EIF2AK3, CREB3, SOX2, PGRMC1, EP300, VSIG2, NT5E, FLT3, IL12A, LGALS9, PTPRCAP, SPTB, DNM2, INPP5D, GLUL, PSMB9, GATA1, IL2RB, SHC1, EPS8L2, STAT2, ARV1, CDH2, GCNT2, NTRK1, STRN4, PIAS4, SNX3, ACTR3, VIM, CD44, NFS1, F8, ILF3, PTPRC, STIM1, LGMN, FCGR2A, HECW2, RALA, BAG3, AP2S1, ARHGAP25, KLHL8, TRAF2, KCNA3, TLR2, DISC1, CTSC, SLC25A1, IL2RA, USP7, DOK2, ZC3HAV1, TUBB6, POLR1C, PSMA1, SOX4, A2M, TAB1, PLCG2, TMED9, CCR2, WAS, IFITM1, LPAR6, SPTA1, LZTS2, EXOC7, IQCB1, PTGER3, STX5, HLA-DOA, RIGI, COPG2, TRRAP, VEGFA, CD3D, PTK2B, IL10, PRDM1, POLR2A, ARFGEF1, THY1, TRAF1, HLA-B, RAB6A, FGFR3, TUBGCP2, TLR3, LCP2, TNFRSF1A, COL14A1, MSN, POLR2H, NR3C1, ACVR1, ATG4C, HLA-A, ITGA4, ANK1, SPN, HOXB8, GOSR2, NFKB2, LDHA, CD93, NSF, CTNND1, RAP1A, IL12RB1, CD3E, MIF, CCND2, CD1D, PSMD9, PLS3, HLA-DQB1, PLEK, KLRC1, NPEPPS, YWHAH, CTLA4, MYCN, TEK, CCDC8, CSTB, TNFSF13B, SCCPDH, SREBF2, DNAJC1, CFL1, ARPC2, NF1, DTNBP1, NEK4, VIPR1, RAB5C, ADRB2, WDR48, RBBP4, FLNC, PSMB2, NRG1, HLA-DRB5, POU2F1, GFPT2, ARHGEF1, PAN2, KCNJ8, COG2, BAG2, TNPO2, IL5RA, HDAC4, PDGFRB, SMARCE1, GFI1, KLRC4, PSPC1, FOXK2, PSMA5, FN1, MAX, H3-4, CD86, TNFRSF14, STX16, HLA-E, PLAUR, PSMA6, COG7, PSMD1, CALU, TLN1, GRB2, ACACA, PDCD1LG2, AOC3, ADARB1, ATM, HDAC1, FCGR1A, PAXIP1, SERPINA1, HLA-DQB2, POU5F1, LGALS1, TPM3, HLA-DPB1, LYL1, FASN, HLA-DRA, AP1M2, INSR, ARFGEF2, AGTRAP, WIPF2, TUBB2A, SAR1A, PPARG, STRAP, OFD1, RFC5, POU2F2, CLIC4, CD8B, PATZ1, WIPF1, STAT1, IRF4, CD79B, LILRB1, KARS1, FCGRT, PHF11, H4C5, CTSS, IFNAR2, CSNK1E, PEX19, AHCTF1, CD59, VCP, CIITA, VCL, ANXA2, CUL7, WDFY2, NRBF2, ERLIN2, CEBPA, OAF, CD2, LNX1, IFI6, JAK1, OAT, WDR1, EPS8L1, MYH9, CNTNAP3, SH3GLB2, CD33, HGS, KITLG, NFKB1, GOSR1, PFN2, RCC2, PML, GRAP2, HLA-DMA, WASL, CLTA, PRPF40B, IFNB1, LAT, JUP, TRIM27, SNCA, HSPA8, PTK2, VPS35, RBPJ, FLNA, NTN1, SP1, TBX21, GORASP1, FOXL1, PRKCZ, CEP152, HLA-DQA2, SLC39A4, LIFR, GLT8D2, NCK1, LMNA, GNAI2, PFKL, CTSD, NUP43, POLR1D, TP53BP1, TUBA4A, IL3RA, PPA1, ITK, PTPN6, CD1C, MAP1LC3B, BET1L, DYNC2LI1, GTF3C2, IRF8, CD80, ANXA6, EWSR1, HLA-C, PIP4K2A, KDM1A, RB1CC1, EIF3M, DHX15, FOXP3, WDFY3, GOT2, PDCD1, TNRC6B, CUX1, USP19, LPAR1, TGFBR1, CORO1C, ACTN1, ISLR, TCF3, PSMA2, RFX1, SCN2B, PFN1, ASMTL, EEF1D, SEC61B, UFSP2, KLRK1, MCFD2, CHERP, DYNC1LI2, STAT4, KIR2DS4, CKMT1B, GABARAPL1, GTF2I, USHBP1, AP1S2, COPZ2, RHOA, APBB1IP, TMEM171, VAV1, ULK1, PFAS, CKMT1A, UBE2N, PRKCQ, ILK, JAK2, SF3B1, CLIC1, CTSZ, PPP1R16A, PSMA8, KCNMA1, LYN, OCRL, CD244, POMC, CD38, DHX30, IRF1, POLL, B2M, SLAMF1, CXCL10, CAV1, UPF1, HSPA5, GH1, TNIK, SCAP, SBDS, SLC2A4, MYC, JAK3, PLCB2, ZNF317, RCN2, CD68, DDX55, PSMB8, DDX51, ATXN1, DNAJC16, MDM4, PTPN22, IL1R1, H4C16, RUNX3, SRC, ARPC4, SEC24D, SP100, FAM241B, TNF, HLA-DRB1, AXL, STXBP4, ESR1, DOK1, IFNG, CD74, EPB41, VDR, COG3, CSNK2A2, ARPC5, PLCB1, PSMA3, FAS, NCKAP1L, IFNGR1, CD274, SATB1, POLR2B, ATP6V1B2, LRRK2, TARS1, AP2A2, AREG, MNDA, HLA-DOB, SURF4, EIF2S1, KIR2DL3, NFKBIA, SGK1, MOV10, FBXO6, STAT5A, KLRD1, RAB30, MAZ, CDK9, HIF1A, CD82, SRD5A3, YKT6, CD28, CEP250, SPINT2, IRAK1, TYROBP, ITGB1, RAB11A, BTK, PDIA6, CFLAR, MYO5A, CDK5RAP3, PIK3CG, IRS4, ESD, ANK3, CALM2, GSK3B, PECAM1, SOS1, NFATC2, SAMD9L, SPTBN5, TLR9, STAT3, JUN, OSMR, PVRIG, SCARA3, LILRB2, TFE3, EPS8L3, HLA-DQA1, FCGR3A, PTPN1, HLA-F, PCMT1, SOD2, TAGLN2, PTP4A3, HLA-G, ETS1, SMARCC1, UNK, VPS52, IFIT1, SIRT7, PABPC1, BTRC, LILRA3, BATF2, FOXA1, CLN3, TAP2, TUBA1A, BCAR1, SUMO3, EXOC1, EPS8, TRAPPC2, SKAP1, PSMD2, CD4, TECR, TOP2B, CD79A, CCR1, SYS1, UBE2K, PSMA7, ARPC1B, LYPD6, IFITM3, KCTD12, UBC, MS4A1, ZBTB16, ERBB3, SYK, P2RY12, SUZ12, CD81, SPP1, UNC119, RPS12, HDAC2, CALM1, EIF4A2, ELAVL1, TNFRSF1B, ABL1, IKBKE, TBCE, CD3G, TXNDC15, SEC16B, FHL1, ADAP2, ANXA1, SPI1, GBP1, APOE, RFX5, ACTR1A, FLOT1, DCTN3, SLC38A1, IRF7, ITPRIPL1, VWF, HEATR6, UBE3A, DUSP3, CAPZA2, ZNF146, TRAT1, NFATC1, LAIR1, CXCR4, OXSR1, ATL3, LCP1, USO1, IL2RG, IDO1, TMCO6, WBP1, CSF2RB, SIAH1, PICALM, TREM2, EIF2AK2, PTPRJ, FGR, CD247, TAP1, BCL2, ELMO1, ZNF207, GRK5, POLR2L, VCAM1, KIR3DL1, TPR, SRF, SEC23A, HSD3B7, SIT1, CPSF6, HLA-DPA1, PARP14, NCBP2, IRF9, RPS13, SFPQ, SGSM3, IFI16, FAM114A2, FATE1, RNF213, NMD3, APPBP2, FCGR2C, SH3KBP1, THOC2, KAT2A, CALD1, LGALS3BP, PSMB7, PSMC3, IRF2BP1, MYL6, PNP, LILRA1, DCUN1D1, HIP1R, UACA, GHR, TPM1, U2AF2, C11orf58, BMI1, SIGLEC5, HDAC6, ENO2, KIR2DL1, CRKL, FYB1, CD1A, TUBG1, CD1B, CSF3R, FYN, GRIN1, DAD1, GTF2B, CD160, CSK, IL4R, CD8A, IFIT3, POMGNT1, HLA-DMB, ANKRD17, ACTB, EGR1, LCK, ERBB2, UBD, CCL19, PCGF2, NAP1L1, PEBP1, ARFRP1, NLRP1, MICA, IGF2BP3, STING1, SOCS3, PSMD13, RAF1, NAALADL2, HCK, SMARCA4, HFE, FASLG, HMOX1, DNAJA1, ACAT1, TRIM21, KCNA6, CCR5, CCT4, FGD2, KLRC2, TRERF1, CEACAM21, CSF1, LGR4

Column: 41467_2021_27651_MOESM5_ESM.xlsx-Supplementary_Data_2-Unnamed_4
Caption: correlation of their expression level with the ESTIMATE immune infiltration score (absolute correlation ≥ 0.**2**)  Supplementary Data 2
Genes (482): HLA-F, HLA-DRB5, TMED7, IRF4, ETS1, COG7, NRBF2, CD274, AHCYL1, CD82, AP2B1, IFNGR2, TBX21, CD33, PNP, COPG2, USP22, ADARB1, JAK3, PFKP, TLR2, VCAM1, CD1B, FAS, TYK2, CD28, ERBB3, HOMER2, NTRK1, HLA-G, IL2RA, POMC, NPHP1, CD160, HLA-DQB2, CTSF, ESR1, STXBP4, RNF213, ITK, VIPR1, NR3C1, KIR2DS4, DISC1, INPP5D, CARD11, SOCS1, BAIAP2, OAS1, PAICS, PICALM, LARS1, BLNK, ACTR2, NFATC1, GLT8D2, OCRL, PAG1, LGALS1, IL2RB, TLN1, IL7R, CD79B, IFIT1, VAV1, GSPT1, IFI6, HLA-DPA1, CFLAR, CD80, LILRA3, PDCD1LG2, A2M, TFE3, DNM2, ARPC2, HLA-DRA, IKBKG, NEDD4L, CIITA, CCR5, CALD1, LRRK2, TMEM51, VWF, IFITM1, MOV10, PAXIP1, ATP1B3, JAK2, HMOX1, KLRD1, IFIT3, AIMP1, ENO2, KAT2B, LYN, POMT2, HLA-DOA, PSMA8, FCGR2A, CCR2, IFNG, SYK, NF1, TUBA4A, IL5RA, PLCG2, TFAP2A, TRAF1, HLA-E, AP1B1, SNCA, CD74, YBX1, IL1R1, HLA-DOB, FLNB, KCNA3, FCGR1A, AKR1B1, PDGFRB, TAP2, MAX, TRIM21, PFN1, ITGA4, CD93, GALT, YWHAH, NLRP1, CD244, IRF5, SH3KBP1, CD2, WDFY3, HLA-DMA, ESR2, IFNB1, PLXNA1, IRF8, NT5E, LNX1, THY1, BIN2, ARPC1B, BTK, IRF9, PRMT5, LCP1, MS4A1, PPIB, FLNA, STAT4, APBB1IP, IRAK1, PLCB2, CD8A, PTPRC, DOK2, TAPBP, GRAP2, DAPP1, PIP4K2C, HLA-DMB, STAT5A, ACTR3, LYPD6, LILRA1, PTPN22, SLAMF1, SIT1, WAS, ANXA1, FOXA1, CD81, POMGNT1, CEBPA, SPTA1, HLA-DQB1, PRLR, FATE1, MBP, MAP3K5, ARHGEF4, HLA-DQA2, USHBP1, PTK2B, ISG15, NCKAP1L, PLEK, HLA-C, TAP1, LCP2, SERPINA1, VAC14, STING1, B2M, NFATC2, CD3D, CORO1C, HLA-DPB1, ISLR, OSMR, SIN3A, PIM1, RPS6KA1, CSF3R, NCK1, HSPA9, KLRC4, ELMO1, EFNB1, CAPZA1, LGALS9, CCL19, CD68, VPS52, HLA-DQA1, BTRC, TEC, POU2F2, CD1A, IL12A, GABRE, HCK, PSMB2, FSCN1, PRKCA, COG1, MME, CTSZ, PEBP1, IL12RB1, NUP93, GOT2, RIGI, AP1S2, PRDX3, ADRB2, PTPRJ, SNAP29, TAGLN2, PNKD, ETS2, PEX19, FCGR2C, NFKB1, PRDM1, CD38, TMEM171, STK4, HERPUD1, CD4, CTSC, USP7, RFX5, CSK, JUNB, SGK1, WASL, KLRC2, LPAR6, CUL3, KLRC1, CD1C, TLR9, NFKBIA, CSNK1A1, MSN, IFI16, GRK2, PML, IRF1, LGMN, CBR1, DYNC2LI1, ANXA2, HLA-DRB1, IARS2, PPARG, CD247, COPZ1, IGF2BP3, PECAM1, TNFSF13B, CD86, ULK2, CLIC1, TLR3, CXCR4, S100A11, IDO1, CD1D, AXL, HFE, VIM, ERLIN2, ACTB, OAF, FGD2, TNFRSF14, RASSF5, UBE2K, PSAT1, PHF11, KIR2DL1, CD8B, IKBKE, YWHAE, ZAP70, HIF1A, PTPN6, CCR7, PLS3, NCK2, ENO1, PTPRCAP, WIPF1, LGALS3BP, ATP6V1B2, TEK, FGR, MCM5, PRPF40B, NFKB2, CTSS, ATM, PRKCQ, CSTB, STAT2, PIP5K1B, BATF2, ARRB2, COG2, NPEPPS, TREM2, BTNL8, P2RY12, LCK, GNAI2, IFNAR2, CD79A, F5, LILRB2, FCGR3A, IL9R, IFNGR1, MDM2, IL10, TCTN1, IL4R, UBE3A, EPS15, UBE2D1, RAP1A, KCNJ8, KLRK1, SPTBN4, NOTCH1, GOSR1, SOD2, CASP8, CXCL10, CD5, EED, IFIT2, TNFRSF1A, CTSD, LYL1, ITM2B, HLA-A, MYB, GH1, GOLGB1, KCTD12, AMFR, PDPK1, GRK5, FYN, FOXP3, CA14, PIK3CG, SPN, PARP14, SPI1, PRKAA2, ERAP1, TUBB6, RAB11A, DAG1, TNFRSF1B, TNF, FYB1, IRF3, IL2, ARL1, HIVEP2, PCGF2, ACACA, ANK2, KLHDC10, IRF2, SNX3, GFPT2, NIPSNAP2, IFITM3, TRAT1, ARHGAP25, HLA-B, PSMB9, ARHGEF1, ATP6V0A1, MNDA, PSMB8, CSF2RB, CCR1, NEK4, LILRB1, LAIR1, PVRIG, TCTN2, E2F4, ITPRIPL1, IGF1R, FBXO6, SCLT1, USF1, NCKIPSD, GFI1, KIR2DL3, IL2RG, IKZF1, PTGS2, CEACAM21, SIGLEC5, PLAUR, LGALS3, SKP1, ADAP2, EPAS1, AP1M1, SAMD9L, STAT1, MATR3, DCTN4, MET, IL3RA, FABP5, KIR3DL1, ARPC5, PIP4K2A, PATZ1, PINX1, RUNX3, BTF3, CTLA4, IRF7, CD3E, SOCS3, FASLG, GATA3, DNAJC16, ARPC4, BAG2, CTNND1, BATF, CD3G, ATG4C, CCND2, JUP, LAT, SP100, TYROBP, CSF1, FGFR3, INSR, GBP1, APOE, PDCD1, CCND1, UBD

Column: 41467_2021_27651_MOESM5_ESM.xlsx-Supplementary_Data_2-Unnamed_6
Caption: correlation of their expression level with the ESTIMATE immune infiltration score (absolute correlation ≥ 0.**2**)  Supplementary Data 2
Genes (558): SCCPDH, A2M, NF2, RUNX3, INTS2, IKBKG, JUNB, TLR9, RAB6B, TUBA4A, PTPN11, EPHA7, ARRB2, IFI6, PIK3C2A, COG6, PDCD1LG2, APPBP2, CD38, KBTBD7, PSMA5, ISG15, HRAS, PSMB9, CD74, LRRC59, AHCY, NFKB2, CAV1, SLC39A4, GFPT1, SIT1, ARPC5, CLTC, LCP1, MYO10, EIF4A2, UBC, TEK, FLT3, DOK2, NCKAP1, TFAM, BIN2, GATA3, SOCS1, SIN3A, YY1, DCTN3, PTCH1, TRIM21, PHF11, LILRA1, VIM, GBP1, VDR, SAMD9L, INPP5D, ZAP70, APP, PLEK, SOCS3, MAX, SEC63, PLAUR, TAPBP, PVRIG, TNFRSF1B, CPSF6, FYB1, ECT2, CXCR4, RAD21, NUP43, IRF2, CTSD, PAK1, KLRK1, IL2RB, IDO1, NIPSNAP2, NUP160, TAP1, CCR7, CD3E, ERAP1, SPN, RPS15A, GTF3C2, ELMO1, NFKBIA, IL2, EPOR, VAV1, TUBB6, DHX9, IRF7, CSF3R, IFNAR2, PCK1, USF2, ERLIN2, LCK, GNAI2, CD1D, MOV10, PRKAA1, MNDA, DLAT, HMOX1, TYROBP, AGTRAP, IRF5, SPI1, ADRB2, KIR2DS4, UBD, SERPINA1, PSMC2, EIF2B1, CD2, PRKAA2, TTC28, ARHGAP25, GOLGA4, HLA-DPB1, CSF2RB, GLRX5, HOXB8, HDAC4, PDCD1, KCNMA1, HLA-E, KIR2DL1, IFNG, ATP6V1E1, RASSF5, RIGI, IRF3, PRKCQ, GRAP2, TREM2, PHLDA3, VAV3, KAT2A, PFAS, TFRC, TRAT1, PSMB8, PSMA8, HLA-DRB1, CHERP, PSMA3, PTK2B, LILRA3, KLRC1, HLA-DQA2, SSRP1, ITM2B, ACVR1, APBB1IP, LGALS9, CD244, CD81, DAG1, SP3, MCC, TMEM171, TRA2B, BAG2, TOP1, BLNK, SMURF2, VWF, NF1, SORT1, HFE, HLA-DQB2, LTA4H, AHCYL1, PAXIP1, FGD2, PIK3CG, DHX35, FYN, SPTA1, PCGF2, ETS1, CKAP5, SSR4, SLC38A1, CRY1, SMARCC1, CCND2, IL2RG, IL5RA, IRF9, PTPN22, FOXO3, TNFSF13B, ARL13B, VPS54, MYB, ITGA4, LYPD3, RNF2, OAS1, INSR, FCGR2C, BUB1B, SPTBN1, CFLAR, LRPPRC, TRAF2, RTN3, TREX1, SERPINB4, CSNK2A1, TAGLN2, FOXP3, BATF, NEDD4L, CAD, WAS, FATE1, B2M, FBXO5, KCNA3, NSD2, PECAM1, HLA-DOB, APOE, HLA-DQB1, NPHP1, KLHL8, HMGCS1, KARS1, ARFRP1, GRK2, CEBPA, STAT3, TRRAP, GABRE, PGRMC1, DYNC1LI2, CEP250, UACA, LGR4, INSIG2, EPS8, EP300, WDR45, PIM1, FAS, WDFY3, CD82, GABARAPL1, CD3G, IL9R, CCL19, TMED10, DARS2, FCGR1A, CD80, CLTCL1, HLA-DMA, EIF2AK3, SLAMF1, SGK1, AP2A1, ARPC1B, SPTB, IRF1, RFC3, IFIT1, ATP6V1B2, CCR5, CD247, SOX4, GRB2, TUBG1, CARD11, PSMB4, DHX15, ARHGEF1, GRIN1, RPL18, MSH2, LYPD6, PSMA6, F5, CEACAM21, CD79B, DDX1, CD28, ARPC3, HLA-A, NR3C1, CTSS, ERBB2, CA14, SLC25A1, IFI16, COG3, CDK9, RCN2, PAICS, PARP14, PRKDC, GANAB, XPO1, RFX5, COL7A1, NCK1, TYK2, HLA-DRA, CFTR, TNRC6B, NCKAP1L, PML, PSMA4, HLA-C, STXBP4, KLRC2, ADAP2, STAT5A, ZNF146, ANXA6, CD4, VCL, PATZ1, MR1, PSMB2, PIP4K2A, HCK, IL3RA, IRF8, PLCG2, KLRD1, CDKN2A, TNFRSF1A, IL10, HLA-DPA1, S100A11, PSMA2, XPO6, LRRK2, FBXO6, PTPRCAP, HNF1A, UBA52, GLUL, ETS2, NANOG, ARFGEF1, LILRB2, KIF5B, RNF213, IFIT3, SIGLEC5, HSP90AA1, CD160, LCP2, MSN, CTNNB1, PTPRJ, PTK2, IFNGR1, PFN2, MAPK1, UTP20, GOLIM4, VCAM1, STAT4, TMEM51, RB1CC1, NCKIPSD, PRDM1, KLRC4, ATP1A3, HDAC2, SP100, IKBKE, DYNC1I2, USF1, ENO2, BIN3, DYNC2LI1, HLA-B, PFN1, NTRK1, GH1, CD79A, UBE2D3, RHPN2, VAC14, NEK4, IKZF1, CIITA, HECW2, CCR1, PFDN5, PTPN6, IRF4, CCR2, LAT, TNFRSF14, TLR2, AKT1, IFITM3, CD274, FLOT2, ZBTB16, TMED2, TAP2, LYN, DNAJC1, AXL, FCGR3A, CD86, PARP2, HLA-DQA1, NLRP1, CD1C, TRAPPC3, AKR1B1, PAN2, HLA-G, KIR3DL1, CD33, IPO4, BATF2, HSD3B7, IL12RB1, SFN, TSN, BARD1, PTPRC, ACTB, GSTK1, POMT2, IFIT2, LILRB1, MS4A1, CXCL10, FSCN1, MYC, USP22, HLA-DOA, DAPP1, STAT1, VEGFA, WIPF1, SUMO3, AP1M1, GFI1, SEMA4F, SIRT1, IPO7, FASLG, BTK, VHL, P2RY12, TLE1, GALT, PDIA2, DERL1, IFITM1, LGALS3BP, CD93, TCF3, CD5, PAG1, STING1, CSK, SUZ12, ATE1, PSMB7, RIF1, RPL35, HLA-DRB5, PDK1, AP2S1, UNK, CD3D, IL4R, TBX21, PRDX3, CTLA4, DDX18, HOMER2, ARPC2, NCBP2, PRKACB, SPP1, CD1B, PPIA, EXOC5, SYNCRIP, NONO, LAIR1, CD68, LRRC40, JAK2, CD8A, ARPC4, SOD2, IL2RA, CD1A, ATF2, KAT2B, GFPT2, RANBP2, RPS6KA1, ITK, XRN1, STAT6, RAC1, TRAF1, HLA-DMB, CLIP1, HLA-F, RAP1A, TBCE, CD8B, RPL28, NFKB1, PLCB2, PIAS2, KIR2DL3, TNF, IPO5, LGMN, STAT2, TLR3, IL7R, FGR, JAK3, HERPUD1, CTSZ, LYL1, TERF1, DARS1, DYNC1I1, FCGR2A, CSF1, KCTD12, HSPB1, ACTR1A, TXNDC17, POU2F2, CTSC, LPAR6, COMTD1, SMARCE1, SKAP1, TRIP11, HSD17B12

Column: 41467_2021_27651_MOESM5_ESM.xlsx-Supplementary_Data_2-Unnamed_8
Caption: correlation of their expression level with the ESTIMATE immune infiltration score (absolute correlation ≥ 0.**2**)  Supplementary Data 2
Genes (766): RNF170, RPL12, CEACAM21, KDM1A, DERL1, MAX, TLR9, CD274, NEDD4, GFPT1, CUL7, IRF4, KAT2B, KIT, TNFSF13B, UGGT1, PLAUR, IKZF1, TRAPPC5, CXCL10, RPL15, HLA-DOA, NUP98, SSR4, CD2, PRL, NR3C1, ETS1, ATP1B1, EPS8, IL1R1, ACTB, ISG15, EEF1B2, HLA-DRB1, LCP1, NAP1L1, ITFG1, GLT8D2, TRAT1, GATA2, IRS2, STAT4, CALR, PINX1, ITGA4, USF2, BRCA1, H4C2, TMEM63B, RAB30, HNRNPM, UBA52, PTPRK, GFPT2, USHBP1, HIVEP2, CD1C, C11orf58, SPTBN1, PPP1R16A, GBP1, NAALADL2, SPTB, RPL10, CD3G, HLA-DRA, TECPR1, RPL18A, ARF1, KIR2DL1, GABRE, LRRK2, H4C3, RPL32, HLA-B, AOC3, ILF2, NFKB1, ATP6V0A1, AP1M2, ARFGEF2, IGSF8, CTNND1, CLPP, IFI16, ADAP2, HLA-DQA2, NSF, FGFR3, PTGS2, FOXA1, CD80, VWF, CSNK2A1, JAK2, UACA, TREX1, FCGR1A, SCARA3, ILK, VAPA, TYROBP, IL10, PML, CPSF6, VPS45, EPAS1, LPAR1, H3C4, HLA-DMA, CD82, LYN, FBXW7, HSPA5, SUZ12, VDAC1, BCAR3, DOCK1, RPS13, EPS15, MYO19, MDM2, RBBP8, PRKAA2, SATB1, ISLR, RPS4X, RAP1A, GATA1, TSR1, TRIM21, GMPPB, PIP4K2A, NDUFA9, LMNA, PSMA5, CTSS, LGR4, PSMA1, RANGAP1, RPS8, RPA2, CSF1, EPB41, KIR2DS4, RPS7, APOE, IRF8, HCK, CDC73, AGTRAP, TLR2, LCK, OBSL1, TRAF1, LGMN, IL7R, KCNA3, NSMAF, ACTR3, SPTA1, DYNC1LI2, FCGR2C, TBP, ATP1A3, IPO9, SERPINB4, VCAM1, CARD11, ANXA1, GRB2, FCGR3A, RPL13A, MAPK13, ARHGEF1, CSF3R, VPS54, TPT1, NLRP1, EPS8L1, KDR, VIM, CCR5, GATA3, CD244, DOK2, PRKACB, AP1B1, SYS1, FBXO22, HMOX1, SSR1, HNF1A, RPSA, PCLAF, HLA-DPA1, LPAR6, GJA1, STK4, SKAP1, CD28, ITPRIPL1, PTK2, ACO2, SF3B2, HTR3C, PIP5K1A, RAB11A, PAXIP1, CCNA1, RPS14, H4C4, CSF2RB, POMT2, PDIA4, UBL4A, TNFRSF14, EPS8L3, SRP14, SUMO1, ANK2, LILRB1, MPG, RPS3A, LILRA1, EDEM1, DAG1, CCR2, RPL35, RPL35A, CFLAR, KIR2DL3, CTSZ, SLC39A11, CD79A, CCR1, MNDA, ANAPC5, IFNGR1, SLC7A3, STAT3, WDR45, IL2RG, RPS12, DAD1, TNF, PPP2CB, DYNC1I2, BCL6, GOLGB1, SOD2, TAB1, SFN, RBPJ, RPS15, PLCB2, SGK1, ITGA8, SRF, ATAD2, TMED3, JUP, ARFRP1, RPL30, CD5, PVRIG, SEC16B, NIPSNAP2, ESR1, LNX1, USP19, SAE1, TTLL12, ELMO1, FABP5, PSMB1, SSRP1, MED20, COPS4, LGALS3BP, IFITM1, FASLG, IRF1, CCND1, NDUFS1, SNX3, CSK, DHX30, STXBP4, LAT, KLRC4, CYCS, EIF3G, FAS, DDX5, PDIA2, CRK, ATP5F1C, ATP12A, VCP, HERC2, TCP1, MAPK8IP2, TUBA1A, MSN, APBB1IP, CCT3, NFKB2, ARHGAP25, ATM, FAM241B, MCM4, NT5E, CXCR4, RPL19, FASN, KLRC1, BCAR1, HLA-DQB2, WIPF2, CD1D, PSMC1, HSP90B1, RPL13, MLH1, GRAP2, RPLP2, FSCN1, RPS15A, FBXO5, KCNA6, KIR3DL1, FAU, COPS5, PRKCD, SNAP29, RPN2, SNCA, SMURF2, BATF, SYK, NF1, ANXA6, RAB8A, CALM1, HLA-DRB5, PLCG2, ADRB2, AP1S1, TREM2, AP1M1, AXL, MAGOH, GRIA1, LIFR, UBR4, COG2, KIF5B, TEK, DLG4, SIVA1, CDK7, IL2, RPL18, MYO10, RPS21, H1-2, IFNA13, MYC, PDCD1, PLCG1, CD247, NASP, STX5, PIP4K2C, WIPF1, FBXO6, SH3GLB1, ARPC4, SYVN1, PAG1, RPL22, HLA-DOB, SMAD2, ELMO2, PTPN1, PARP14, FOXP3, PHF11, HFE, BTK, CEP135, LGALS9, TMED7, C1QBP, VAV1, CCL19, PTK2B, PSMB9, JAK3, KCNJ8, MAP1LC3A, HERPUD1, HLA-G, PDCD1LG2, ANK3, TAP1, VEGFA, HNRNPU, ADSS2, RIGI, TMED10, EEF1D, IL2RB, HSPA4L, RASSF5, IQCB1, SEC13, SOX4, BATF2, DISC1, TP53RK, IFNB1, EPS8L2, IL2RA, TNFRSF1B, GRK2, IL12A, F8, RPGRIP1, PTPN11, DNM2, CD8A, CD4, CD79B, EDA, CD8B, CTLA4, COPA, DYNC2LI1, KLRK1, SOS1, USP22, SREBF2, MS4A1, POLR2A, B2M, HLA-A, CAPZA2, IL4R, RPL11, P4HB, STING1, MME, EIF3F, HLA-DQB1, IKBKB, PLEK, RPS20, SAMD9L, BSG, RPLP1, FBL, PRKCQ, LAIR1, EPOR, WASL, CD1A, PPP5C, TRMT112, PFDN5, PIK3R2, RAB1A, AHCTF1, UBC, PRPF40B, POU2F2, FYN, RPL31, EEF1A1, GFI1, COL14A1, SOCS2, ERLIN2, PPP2R1A, GNAI2, ERBB3, ATG2A, HLA-DPB1, TRA2B, ARPC1B, PDIA6, DUSP3, ARL1, VPS52, FCGR2A, CAPZA1, CD44, COPZ2, WDFY3, TXNDC17, PIM1, HCRT, MYO5A, NFATC1, SOCS3, NCSTN, CLN3, CANX, RPL23, STAM2, CD38, RHOA, SACM1L, TLN1, DARS2, EPHB4, PSME3, SCARB2, APP, POMC, PSMB5, TFAP2A, ADARB1, SP1, TERF2, RPS2, ARV1, GRK5, CLIC4, RPS27A, CIITA, SPN, JUNB, CDC37, IL9R, EIF3M, ATP1A1, STRN4, UBE2D3, SERBP1, DTL, SHC1, RPS11, PDIA3, ESR2, KDELR1, H2AZ2, RPS6, CFL1, CHRNA9, NUP54, NUP133, PRDM1, CLTC, PLCB1, HLA-C, ULK2, GTF2I, GTF2B, PSMC2, MYO1C, HLA-DQA1, H4C13, FHL1, FGD2, SAAL1, RPL28, LILRB2, EP300, NFKBIA, PTPRCAP, INTS5, COPZ1, KCTD12, GH1, PIK3R3, SPI1, LILRA3, HLA-DMB, NARS1, PIK3CG, SIAH1, CASP8, H4C5, IRF5, PRKAB2, MAP3K5, KLRD1, RPL14, GAPDH, RPS25, UBE2V1, NTRK1, SIGLEC5, PEX19, RPL29, IFNAR2, KLHDC10, IRF2, DOK1, IL5RA, TAP2, SIRT2, CD3E, ITK, IDO1, CCND2, HOMER2, BCL2, IRF9, RNGTT, RELA, SLAMF1, CD33, LCP2, PON2, CUL1, NCKAP1, RUNX3, IL4, RPS6KA1, SIT1, IARS2, AKR1B1, STAT5B, CAV1, IFNA8, IFNG, H3C6, PABPC1, EED, EZR, BAG2, KLC1, RTN3, ALDH3A2, ITM2B, RPS9, DEDD, FYB1, TLE1, PIP5K1B, CTTN, SLC25A16, PRKCA, HLA-F, PRB4, SREBF1, EIF1B, SPTBN2, ARHGEF4, IL22RA1, BTF3, PECAM1, PSMD13, RPL36, VPS53, TMED2, UFSP2, ACACA, IKBKG, PTPN6, FGR, INPP5D, KLRC2, SCN2B, TAPBP, CYFIP1, RPL7A, NEDD4L, RPL27A, ARPC3, STAT2, PTPRC, EEF2, NCK1, SP100, LYL1, OAS1, CYFIP2, EFNB2, PSMD6, CYC1, P2RY12, CD74, DCTN4, WAS, SOCS1, TRAPPC9, FLT3, SEC61A1, DCTN6, RHPN2, COG7, SPTBN4, CD86, VDR, RPL5, SORT1, SPP1, AP1S2, CBLB, ATG4C, IL12RB1, ENO1, RPS29, PRRG4, TRERF1, PSMA8, IL3RA, DAPP1, TBCE, PTGER3, CNBP, HTR6, HLA-E, RPL24, JAK1, PSAT1, CDK9, PSMA7, ANK1, NF2, INTS7, RAD23A, CD1B, ARPC2, NCKAP1L, PPP6C, TRIB3, HDAC3, CD160, PTPN22, CD68, NUP210, HSPA4, TUBA4A, ATE1, BCL10, TGFA, GOSR1, MSH6, PDGFRB, UVRAG, PPP1CC, MAD2L2, SH3KBP1, TRAF6, PSMB8, TGOLN2, CD81, OCRL, A2M, BIN2, STAT5A, ATP2B2, SOX6, CD93, OSMR, CD3D, PPIB, LIMA1, TBX21, CCR7
